Paper: PMC5995252
Gene lists read by software from the paper's tables and supplementary files (Rummagene). Names were converted to human gene symbols, whatever the organism studied; row order is not kept.

Column: oncotarget-09-25993.nxml--MMP_signaling_pathway
Caption: that various MMP-related genes were up- or down-regulated by the depletion of AE2 (Table **1**)  MMP signaling pathway-related genes with expression levels in KYSE170 cells that were changed by the depletion of AE2SymbolMMP1MMP12MMP10MMP13TIMP1MMP11TIMP3TIMP4
Genes (8): MMP1 MMP10 MMP11 MMP12 MMP13 TIMP1 TIMP3 TIMP4
